Gene lists read by software from the paper's tables and supplementary files (Rummagene). Names were converted to human gene symbols, whatever the organism studied; row order is not kept.

Genes (9): EREG IL10 TNFSF15 CCL4 VEGFA TNFSF4 CXCL16 PDGFA IFNL1
Column: v1.xml-Table_2-Symbol

Genes (30): CTNNA1 FOXO3 MAP3K4 PPID TAF9B BID DCAF1 IL6ST API5 PRMT2 MXD1 TGFBR1 ITGA4 NBN RHOA ZNF10 MAP3K8 ZNF148 INPP4A IFNAR1 CD40 HUWE1 XAF1 ITGAM FOXP1 POU2AF1 TM2D1 SIRPA CDK8 PTEN
Column: v1.xml-Table_3-Symbol

Paper: PMC4809647
